Source: Rummagene, which extracts columns of genes from supplementary tables. Genes are given as human symbols even where the study used another organism, and not in the table's order.

Genes (11): RPE65, BBS2, PDE6C, ABCA4, CRB1, LRAT, BBS1, PDZD7, RPGRIP1, GUCY2D, CEP290
Column: mv-v25-106.nxml--Gene
Caption: In-silico analysis of the non-truncating pathogenic variants identified in this studyABCA4BBS1BBS2CEP290CRB1GUCY2DLRATPDE6CPDZD7RPE65RPGRIP1

Paper: PMC6377375
